Gene lists read by software from the paper's tables and supplementary files (Rummagene). Names were converted to human gene symbols, whatever the organism studied; row order is not kept.

Genes (14): ASB3, CTNNA2, FBLN7, GPATCH2, HSPB3, INPP4A, KCNH5, LDB2, MSMB, PSAT1, SCG2, SSUH2, TLE3, USP34
Column: main.nxml--Nearest_gene
Caption: for colocalization solely for meta-analysis regions with a variant identified as a top hit (**Table 2**)  Top hits from Add Health and ISP meta-analysisSSUH2GPATCH2LDB2PSAT1ASB3HSPB3MSMBINPP4ATLE3KCNH5CTNNA2FBLN7USP34SCG2

Paper: PMC8756529
